Gene lists read by software from the paper's tables and supplementary files (Rummagene). Names were converted to human gene symbols, whatever the organism studied; row order is not kept.

Genes (20): ARID1A, ARID1B, ARID2, ARID5B, CREBBP, DNMT1, DNMT3A, DNMT3B, EP300, KDM5A, KDM5C, KDM6A, KMT2A, KMT2B, KMT2C, KMT2D, SETD2, SMARCA2, SMARCA4, SMARCB1
Column: genes-16-00279.nxml-Table_3-Gene

Genes (24): ALK, EGFR, EPHA1, EPHB1, ERBB2, ERBB3, ERBB4, FGFR1, FGFR2, FGFR3, FGFR4, FLT1, FLT4, IGF1R, INSR, KDR, MET, NTRK1, NTRK2, NTRK3, PDGFRA, PDGFRB, RET, ROS1
Column: genes-16-00279.nxml-Table_4-Gene

Genes (20): ATM, ATR, BAP1, BARD1, BRCA1, BRCA2, BRIP1, CDK12, CHEK1, CHEK2, MRE11, NBN, PALB2, POLQ, RAD50, RAD51, RAD51B, RAD51C, RAD51D, XRCC2
Column: genes-16-00279.nxml-Table_5-Gene

Genes (6): MLH1, MSH2, MSH6, PMS2, POLD1, POLE
Column: genes-16-00279.nxml-Table_6-Gene

Paper: PMC11942492
